Paper: PMC4487200
Source: Rummagene, which extracts columns of genes from supplementary tables. Genes are given as human symbols even where the study used another organism, and not in the table's order.

Column: 13075_2015_669_MOESM3_ESM.xlsx-Sheet1-Gene_symbol
Genes (320): IGSF10, RGS1, CIDEB, PTGER1, ICOSLG, ABCD2, DHDDS, ADGRB3, KCNC4, ZGRF1, RIMS4, CREG2, BHMT, ZBTB7A, SLCO2A1, FRMD8, ERN2, FBXO27, HHIPL2, SLC25A2, TPP1, SLC1A2, UBAP2L, LIMD1, MYL4, SPINK2, N4BP1, NPTX2, TMEM94, LPO, DYSF, ANXA6, MIOX, TIGIT, MTNR1B, LRRN3, MKX, LGALS9, GAB1, TMEM176B, NUCB1, PNPLA6, STK3, VPS9D1, APOBEC3H, PDE6H, GNAS, FAM90A10, APOA2, SIK2, ATM, C22orf23, NLGN1, ZMYND12, DNAH2, KCNJ5, AUNIP, KDM4C, PLEKHG1, GABBR2, CSGALNACT2, KHDC1, FFAR4, AFP, POLE, OPA1, KICS2, ASB1, PTHLH, OR4C46, METTL15, APOL4, ZKSCAN2, LEFTY1, ST8SIA2, ZNRF4, RNF113B, STON2, DIP2C, ALOXE3, NTRK2, SERPINA2, CASR, COQ8B, TIMP1, ADGRV1, ZNF263, MAPRE3, APOL6, SLC6A4, PML, PPP1R3G, CCDC121, COLGALT2, PLPPR3, SPTAN1, ASCL1, AFAP1, PLCXD2, ZXDA, SP5, CCL2, PDE1B, FANCA, BTBD9, WSCD1, ATP8B4, MCF2L, THBS1, KYAT1, TNFRSF4, USP21, LTBP1, ZNF530, MAGEA10, DTX1, PDIA2, FNDC3B, RASL11A, HACD4, RAD52, ASTN1, MOB3A, TADA2B, NCF1, NAALADL1, SLC7A14, SYT17, KDM2B, PLTP, CD200R1, GPR84, EOGT, RAB3B, CFL1, PLA2G2A, RGS18, NSD2, SLC17A9, LIPC, ARHGAP30, MTCP1, ARFGEF3, HRG, IQSEC3, IGSF5, HTRA4, ADAMTSL2, CTLA4, SHISA9, SCRT2, HRK, CPEB1, ZNF836, FAM241B, TAF1L, COXFA4L2, ZNF630, S100A5, LRRC24, JUND, TNFSF4, SLC10A2, ISX, RAB4B, VCAM1, CCL7, CD84, IFITM10, ASGR1, MT-CYB, PRDM15, P4HA3, C3, ICOS, MCTS2, POFUT3, PADI6, STX1A, FGFR2, GIPC3, PCDH12, ALPL, SOX11, FGD3, FOLR1, KIT, HAND1, FMO4, RIPK3, VWA1, FRMPD1, PRF1, FGFBP3, ZSCAN31, SWI5, FNDC4, VSTM2A, EML3, LINGO2, INPP1, KBTBD12, DNAI4, GNAO1, CDH15, PEA15, GAL3ST2, ARHGEF28, DRC10, LBP, CFAP418, CSF2RA, HTN3, ZDHHC22, MMP13, TLR7, NKX6-2, CSNK1G1, MYO1A, MATCAP2, RLN2, GDAP1L1, MAGEA6, SLC22A7, SYCE1L, STAG2, NMRK2, C1S, MVB12B, OR1E1, PNPLA2, CD5L, WDR37, ADAMTSL1, TRIM67, PARP3, CNNM1, ATE1, STC2, GREB1, BOD1L2, ZNF680, ITSN2, TMC2, RAB33B, C2CD3, KLHL14, OR56B1, AMER1, MVB12A, SLC13A3, GZMB, ANKRD33B, KLK3, CXCR6, BST1, TNFSF10, NTSR2, DRC3, DOCK7, WDR87, OLFM2, LILRB3, PLA2G2C, CSF1, MYL11, TTR, ATP4A, BCAM, TP53TG3, CUX1, NCOA1, APBB2, APLN, DACH1, ARID1A, MINK1, PTGER3, SOBP, MBD1, IGFBPL1, C10orf53, HTR1D, OR6C74, TBC1D28, SLC30A7, ANKRD6, NUFIP1, TAF5L, NKD1, ZAR1L, NRG4, TSGA10IP, NTSR1, PIAS2, HTR2B, OC90, ECEL1, TINAGL1, RAB33A, CCM2L, TRHR, CAMTA2, CD68, H2AC1, MRPL19, CDK12, KCNB2, PALB2, ARR3, GTSF1, GP9, SYTL3, EFCAB10, SSH2, CEL, ADGRG5, LRRC45, S100A11, BMP10

Column: 13075_2015_669_MOESM1_ESM.xlsx-Data-UID
Genes (629): BECN1, IQCF2, MT-ND2, TNFRSF18, TP53TG5, RHOT2, IGFBP5, VARS2, POM121, NNMT, AK4, ZFYVE26, ADI1, AP2A2, SULF1, RNASE4, PCOLCE2, DIP2B, CAPS, EXOSC6, SP1, CHN1, BTN3A2, RHOQ, ZP3, TAS2R10, SOD2, HARS1, RIMBP3, GPSM1, CCDC6, GZMH, MFSD11, ITGAL, ESPL1, GK, RAPH1, SAMD10, TPM1, IL23A, CCL2, DENND3, GSTT1, ADH1A, CASP4, TUBA4A, CAV2, DEPP1, IFT54, PDGFRA, PID1, RPS16, S100P, MT1M, LMO2, FAM20A, ISCU, CACNA2D1, SLAMF9, HLA-C, AMOT, GIT2, MUC20, SERPINB2, KCTD15, CELF2, IFITM3, GPR155, HERPUD1, SERINC1, GIMAP6, CD84, TBC1D9B, METTL9, HRAS, HELB, MAN2B2, PMP22, ICAM2, C1orf54, PPIL3, IGFLR1, ATAD2, MYO1B, AMFR, CLEC3B, MTRF1L, CLYBL, UBE2D3, IGLL1, GLYAT, C22orf39, A2M, EVI2B, RPS4Y2, BCKDHB, HLA-DRB1, RAB15, RAC2, PRKD2, LONRF2, CD86, VSIG10L, KLF9, PEX19, ZBTB47, SESN1, ALX3, LPCAT1, KIF25, CCR5, MPP1, CD33, VASN, APOH, MYOF, KALRN, KCNS3, HSPBP1, CALHM6, RIPK2, PSORS1C1, HPS3, CCNT2, ISG15, CTSC, PPFIA4, SYNPO, SMARCA4, TNFSF4, GPT, PDGFRL, MSN, LTBP4, RECK, PDK4, COL6A2, JOSD1, IL4I1, POLD4, PNMA8A, RGL2, MCAT, NAIP, RIMS3, RTN4, TNKS2, UBL3, BAALC, DKK2, ZNF780A, SMPDL3A, RPSA, NFYC, GARIN5A, CEP104, LGALS9C, MYL12A, AADAC, CTSH, TSTD1, MEGF10, SESN2, IL27, CDC14B, TMX4, IFITM2, NFE2L3, CDK2AP1, NISCH, DIAPH2, PNPLA4, FAM110C, SLC7A1, PDZK1, LYPD3, HCLS1, POLR3GL, HLA-B, TFAP2B, MTCH2, CCL4, PIP, SEMA3B, HLA-DOA, NUB1, MT-CO2, TUBB4A, ALG1, MPP2, GSTM1, YWHAE, TTR, C11orf96, MRPL43, HLA-A, TNFRSF12A, DBN1, TRNAU1AP, TYW1, NUAK1, CENPE, ARF1, ZNF839, FABP7, PRSS36, NXPH4, BATF, TMEM184C, SYMPK, SHROOM3, MAP1LC3B, UTRN, RIGI, ZSWIM7, MRC1, KCTD10, ENPP2, MT1X, ATP6V1B2, C1orf162, ACTB, RGS5, TMEM38A, RPS26, TPT1, RPAIN, LGALS8, SLCO2B1, PSMB9, PGM1, SUGP1, B3GLCT, GMFG, AIF1, LPAR2, ECM2, HLA-E, PLK3, FXYD2, VSIG4, COL6A3, WASHC2C, CLDN6, CDC26, CDC37, HLA-DPB1, WASHC1, EIF4B, CRTAP, B3GALT6, TAP1, HYI, SORD, MARCKS, NAP1L4, GH1, IKBKG, ZEB2, DCLK1, LAMP2, CPVL, VWCE, SYNGR2, CREB3L3, ECHDC3, PAM, CD52, SGSM3, COX17, ANG, CAPN10, PLAU, NECTIN2, GARIN5B, KAZALD1, IRF5, C15orf40, RAB24, SNX29, FGGY, FBLN2, PPIC, EMCN, CUX1, LEPROT, CASP5, CBX8, SAR1A, CDH23, FN3KRP, TUBB4B, PGAP3, F13A1, LIN7A, GPX8, YPEL5, DYNLT1, CA8, TM9SF4, CCNG2, CCDC127, ALG5, RSPO3, LHFPL6, SECTM1, PTP4A3, SNX7, MFNG, IFI16, CBLL1, MAFB, SH3BGRL, SLPI, MICB, TMEM50A, TLR1, HOXB4, SCGB1D1, FYB1, B3GAT3, MOGAT3, SMAD1, GBP1, TRPM5, TRPM7, RPL41, FLI1, VAV1, DOHH, IFIT2, AHNAK, FKBP7, MX1, SPTY2D1, CFH, GTPBP6, SOCS5, HLA-DQB1, IRF7, SLC12A2, BCL3, MT-ND4, ZBTB7A, IFIT1, SH3D19, SMN1, ALOX5AP, PCNT, IL13RA1, TRIM35, C19orf47, OLA1, ALG2, NR3C1, HEG1, CD302, TRAIP, CEP97, NTN1, RBM26, SNX19, TOM1L2, ETV3, CCT5, ARHGEF10, SH3RF2, LPXN, CRLF1, GPM6B, RAD51AP1, DRAM1, IQCN, RPUSD3, MCM9, ITGB1, DCLK2, SUMF1, RAP1GAP2, SYAP1, ULK2, SMAD2, FEM1A, DPP3, IQCK, ZNF572, HLA-F, ARL6IP5, TMOD3, PSPH, RNF125, FBLN1, AP3M1, DNM2, ZFAND5, RPP14, GSTM3, LONP1, BNIP3L, VPS18, SNTG2, C5orf58, OPTN, MCMBP, MEGF6, DYNLL1, FZR1, ADGRE2, MS4A6A, MT1A, PTAFR, HLA-DMA, ZNF552, KIAA0232, GXYLT1, POU2F1, ARID3A, PRR7, TMEM97, NPTX1, GPX7, SLC9A9, SLC7A7, PHAX, GBP3, KLK2, RPL23A, KLHDC10, GRAPL, OSR2, MIS12, RABEP1, IFI6, CAST, TSPAN8, SRSF8, XYLT2, PTOV1, MAP6D1, ZC3H6, IL10RA, NUDT19, SLC10A3, GSTT2, RRAGD, MPPE1, ADH1C, AFAP1L1, C11orf68, SLC14A1, RGS11, NIPSNAP3B, CPNE5, NIBAN1, FCGR3A, NAPRT, STX7, MXRA7, UST, TIMP1, CDC7, LILRB2, ATP5F1E, PANX1, POLR2L, MIB2, UBD, ZSCAN2, DDX6, RNF19A, PTPRC, RNF146, MKRN1, SRPK2, CEBPD, NOL6, AKAP13, PXMP2, BCL7A, HLA-DQA1, NICN1, CLIP3, ENTREP1, ORAI2, CPA3, EMB, IGLL5, ITGB1BP1, ERAP2, NUDT2, NINJ1, CYBRD1, HLA-DQA2, IL15, FXN, SH3GLB1, PLPP3, KDM6A, FKBP5, CDT1, ME2, PSMD11, LUM, LCE2C, RPS18, PPM1F, CCDC28A, MT2A, LY6K, TGFBR2, CCDC88C, COL1A2, HEPH, TXNDC15, UBE2V1, CD8A, ITGB2, AVPI1, LILRB5, RPL10A, GATA2, IFITM1, RGS16, STAT6, ISOC1, HLA-DRB5, RASA4, HLA-G, XG, BCAR1, ESRRB, LCP1, ADAM17, ZBTB16, MCCC1, NFE2L1, LRRC14, CNFN, PGRMC1, SAV1, EPB41L2, CCDC12, H1-0, SMTN, OAS3, CMTM1, AOX1, RPS4Y1, TPRA1, RHBDF1, MT1H, SLC20A1, CLDND2, SMAP1, NUPR1, CCNL2, SLC38A10, CCNY, TMEM25, GEM, SPSB3, HLA-DPA1, LAMB1, ARMCX1, SH3GLB2, GHR, RGS10, LGALS2, IRX3, DDX3Y, MAB21L2, HMBOX1, MED19, TTYH2, SLC75A1, ATP1A4, TXNIP, IRX5, CYP2R1, CTNNA1, CYP4V2, COTL1, AMZ2, GLUL, ROBO3, APOL2, SMARCE1, EIF3C, RNF13, SMC5, ATOH8, TTC23, TET2, GTF3C5, CACNG6, PTGIS, SCARA5, SLC12A9, SLFN5, MERTK, PKP2, LDLR, APOL3, PAG1, NHERF2, SAT1, CISH, SCAP, SRD5A3, SLC61A1, SSPN, KLHL18, SLC39A14, OCA2, MLLT10, LRBA, IDO1, SGCA, FAP, CXCL5, NOSIP, SINHCAF, SERHL2, CCDC80, TGFB1I1, HAVCR2, USP54, MIIP, DCAF5
